Paper: PMC12475993
Source: Rummagene, which extracts columns of genes from supplementary tables. Genes are given as human symbols even where the study used another organism, and not in the table's order.

Column: v1.xml-Table_1-Target
Genes (6): CD4, CD44, CD8A, IL17A, PTPRC, SELL
